Paper: PMC8128059
Source: Rummagene, which extracts columns of genes from supplementary tables. Genes are given as human symbols even where the study used another organism, and not in the table's order.

Column: aab-64-17.nxml--Gene
Caption: Primers utilized in this studyPPARγAP2LPLC/EBPβSREBP1UXTU6KLF4miR-25-3p
Genes (5): GTF3A, LPL, SREBF1, UXT, KLF4
